Source: Rummagene, which extracts columns of genes from supplementary tables. Genes are given as human symbols even where the study used another organism, and not in the table's order.

Genes (25): APEX1, ARID1A, ARID2, AXIN1, BAP1, CCND1, CDKN2A, CENPM, CENPU, COL4A1, CTNNB1, FGA, GINS1, HOXA9, NET1, ONECUT2, PDE7B, PTEN, RB1, SIX4, SPP1, STOML2, TERT, TP53, USP11
Column: cimb-47-00263.nxml-Table_1-Genes

Paper: PMC12025613
